Paper: PMC11701874 (part 1 of 2)
Source: Rummagene, which extracts columns of genes from supplementary tables. Genes are given as human symbols even where the study used another organism, and not in the table's order.

Column: JCP-240-0-s001.docx-0-Gene
Genes (13): CCL3L1 DKC1 HPRT1 IL16 MYC MYO1G NFKB2 NOL8 PAK1IP1 TERT TUBA1A UBC YWHAZ

Column: JCP-240-0-s003.xlsx-UP_FC_1_5_RPMI_Tat_vs_RPMI-Table_S2_List_of_differentilly_expressed_genes_upon_chronic_and_acute_Tat_exposure
Genes (164): ABCA5 ABCA8 ABCD2 ADARB1 AGO4 AKR1C1 ANXA1 ARPP21 ARRB1 ASB9 ATXN1 BNC2 BZW2 C1orf21 CAB39L CACNB2 CCDC112 CCDC28A CCDC74A CD163L1 CD52 CDC14B CDC42BPB CDH12 CHAC1 CHN2 CHPT1 CIB2 CMKLR1 CPED1 CPVL CSF1R DAB1 DDIT4 DENND1B DENND5A DHRS2 DNAJC12 DPY19L4 DTX3L DUSP2 EDNRA EEF1A1 EGR1 ENPP2 EPSTI1 ERBB4 FADS3 FAHD2B FAM135B FAM156A FAM194C FAR2 FBN2 FBRSL1 FBXL7 FCRL5 FCRLA FRY FTL GAD1 GALNTL6 GAS7 GNA15 GOLGA8A GPRC5A GRIA3 GSTP1 H2BC11 H2BC12 HBD HDAC9 IFI44 IFI44L IL13RA2 IL6 INPP1 INSIG1 ITM2A JAK1 KCNH5 KCNK2 KIF13A LDB2 LEF1 LHFPL6 LIN28B LSAMP MDK METRN MKNK2 MNDA MT1E MX1 NAV3 NDST4 NEBL NETO1 NFATC1 NFKBIA NKAIN3 NLGN1 NLRP11 NLRP4 NRXN3 OTOGL PALD1 PARP9 PCBP4 PDE10A PDE3A PEG10 PHACTR1 PIK3C2G PIK3CG PKHD1 PKIB PLEKHA5 PLS3 POU3F1 PTPN22 RAB11FIP1 RABGAP1L RHEX RIMBP2 RPH3A RUNDC3B SAMSN1 SDSL SEL1L3 SEMA3E SIX1 SLAMF1 SLC18B1 SLC9A9 SLCO3A1 SLCO4A1 SLFN12L SLFN5 SNCAIP SPI1 ST3GAL6 STAT1 STK39 TBC1D8 TCTN2 TENM1 TENM4 TFCP2 TFEC TMSB4X TNFSF4 TSPOAP1 TTC7B TXNIP UNC13D VAV3 VIM WWOX ZNF14 ZNF140 ZNF264 ZNF462 ZNF572

Column: JCP-240-0-s003.xlsx-UP_FC_1_5_RPMI_Tat_vs_RPMI-Unnamed_1
Genes (166): ABCA5 ABCA8 ABCD2 ADARB1 AGO4 AKR1C1 ANXA1 ARPP21 ARRB1 ASB9 ATXN1 BNC2 BZW2 C1orf21 CAB39L CACNB2 CCDC112 CCDC28A CCDC74A CCL3L3 CD163L1 CD52 CDC14B CDC42BPB CDH12 CHAC1 CHN2 CHPT1 CIB2 CMKLR1 CPED1 CPVL CSF1R DAB1 DDIT4 DENND1B DENND5A DHRS2 DNAJC12 DPY19L4 DTX3L DUSP2 EDNRA EEF1A1 EGR1 ENPP2 EPSTI1 ERBB4 FADS3 FAHD2B FAM135B FAM156A FAM194C FAR2 FBN2 FBRSL1 FBXL7 FCRL5 FCRLA FRY FTL GAD1 GALNTL6 GAS7 GNA15 GOLGA8A GPRC5A GRIA3 GSTP1 H2BC11 H2BC12 HBD HDAC9 IFI44 IFI44L IL13RA2 IL6 INPP1 INSIG1 ITM2A JAK1 KCNH5 KCNK2 KIF13A LDB2 LEF1 LHFPL6 LIN28B LSAMP MDK METRN MKNK2 MNDA MT1E MX1 NAV3 NDST4 NEBL NETO1 NFATC1 NFKBIA NKAIN3 NLGN1 NLRP11 NLRP4 NRXN3 OTOGL PALD1 PARP9 PCBP4 PDE10A PDE3A PEG10 PHACTR1 PIK3C2G PIK3CG PKHD1 PKIB PLEKHA5 PLS3 POU3F1 PTPN22 PTPRK RAB11FIP1 RABGAP1L RHEX RIMBP2 RPH3A RUNDC3B SAMSN1 SDSL SEL1L3 SEMA3E SIX1 SLAMF1 SLC18B1 SLC9A9 SLCO3A1 SLCO4A1 SLFN12L SLFN5 SNCAIP SPI1 ST3GAL6 STAT1 STK39 TBC1D8 TCTN2 TENM1 TENM4 TFCP2 TFEC TMSB4X TNFSF4 TSPOAP1 TTC7B TXNIP UNC13D VAV3 VIM WWOX ZNF14 ZNF140 ZNF264 ZNF462 ZNF572

Column: JCP-240-0-s003.xlsx-DOWN_FC_1_5_RPMI_Tat_vs_RPMI-ensID
Genes (128): ABCC2 ACP3 ADAM19 AKAP7 ANK1 ANKRD34C ANOS1 ARHGAP24 ARMCX2 ATOH1 ATP1B1 ATP2A3 B4GALNT1 BHLHE22 BMP2 C1orf198 C3orf18 CABP1 CACNA1D CBFA2T3 CCDC198 CCR8 CD22 CD93 CFAP61 CHRNA5 CKAP4 CLEC17A CLSTN2 COTL1 CTNND2 CTTNBP2 CXCR3 DEPTOR DGKA DHH DIPK1B DNASE1L3 DOCK6 DSCAM DYSF EFCAB12 EPB41L4A EZR F13A1 F5 FAM53A FBLN2 FCAMR FCRL2 FGGY FOXN3 FREM2 GAREM1 GAS2 GBP4 GLDC GRAP GRPR GYPC H2BC13 HEPACAM2 HRH2 HUNK IL7R INSR KCNA3 KCNJ2 KCNN3 KLK1 LORICRIN LRATD1 LRIG1 LZTS1 MAGEA6 MAP3K7CL MEX3B MYRIP NCF1 NCF4 NLRC3 NPAS3 NRP1 NT5E OBSCN OSTN P2RY1 PDGFRB PGM5 PHETA1 PHLDB2 PLEKHF1 RNF128 SEZ6L2 SGCD SLC10A2 SLC22A2 SLC2A4 SLC45A3 SLCO2B1 SPART SSX1 SULF2 SULT1A1 SYN2 SYNPO TBXAS1 TGM5 TIE1 TIMD4 TMEM154 TMEM229B TMEM273 TNFAIP2 TNFRSF10D TNFSF14 TNIP3 TOM1L1 TPM4 TUBB4A UPP1 WWTR1 ZC4H2 ZFP92 ZMIZ1 ZNF254 ZNF629 ZNF648

Column: JCP-240-0-s003.xlsx-DOWN_FC_1_5_RPMI_Tat_vs_RPMI-gene_name
Genes (129): ABCC2 ACP3 ADAM19 AKAP7 ANK1 ANKRD34C ANOS1 ARHGAP24 ARMCX2 ATOH1 ATP1B1 ATP2A3 B4GALNT1 BHLHE22 BMP2 C1orf198 C3orf18 CABP1 CACNA1D CBFA2T3 CCDC198 CCR8 CD22 CD93 CFAP61 CHRNA5 CKAP4 CLEC17A CLSTN2 COTL1 CTNND2 CTTNBP2 CXCR3 DEPTOR DGKA DHH DIPK1B DNASE1L3 DOCK6 DSCAM DYSF EFCAB12 EPB41L4A EZR F13A1 F5 FAM53A FBLN2 FCAMR FCRL2 FGGY FOXN3 FREM2 GAREM1 GAS2 GBP4 GLDC GRAP GRPR GSTT1 GYPC H2BC13 HEPACAM2 HRH2 HUNK IL7R INSR KCNA3 KCNJ2 KCNN3 KLK1 LRATD1 LRIG1 LZTS1 MAGEA6 MAP3K7CL MEX3B MYRIP NCF1 NCF4 NLRC3 NPAS3 NRP1 NT5E OBSCN OSTN P2RY1 PDGFRB PGM5 PHETA1 PHLDB2 PLEKHF1 RNF128 SEZ6L2 SGCD SLC10A2 SLC12A7 SLC22A2 SLC2A4 SLC45A3 SLCO2B1 SPART SSX1 SULF2 SULT1A1 SYN2 SYNPO TBXAS1 TGM5 TIE1 TIMD4 TMEM154 TMEM229B TMEM273 TNFAIP2 TNFRSF10D TNFSF14 TNIP3 TOM1L1 TPM4 TUBB4A UPP1 WWTR1 ZC4H2 ZFP92 ZMIZ1 ZNF254 ZNF629 ZNF648

Column: JCP-240-0-s003.xlsx-UP_FC_1_5_RPMI_iTat_dox_vs_RPM-ensID
Genes (796): AAK1 ABCA1 ABCA7 ABCD1 ABHD2 ABHD8 ABTB1 ACCS ACO1 ACP2 ACSF2 ACSS2 ACTB ADA2 ADAM9 ADCY6 ADGRE5 ADPRHL1 AFDN AGBL2 AGO4 AGPAT2 AGPAT4 AGRN AHDC1 AJM1 AKAP13 ALDH1L1 ALDH6A1 ALPK1 ALPK3 AMPD3 ANKRD13A ANKRD24 ANKRD31 ANKRD50 ANPEP ANTXR2 ANXA9 AP3B2 APH1B APOBEC3F APOBR APOL3 APOL6 ARFGAP3 ARHGAP9 ARHGEF11 ARHGEF37 ARHGEF40 ARL11 ARL8A ARMH1 ARRDC1 ARSA ASIC1 ASTL ATG2A ATL1 ATM ATOSB ATP2A3 ATP8B3 B3GNT4 B4GALNT1 BAIAP2L2 BAZ2B BCAN BCL7C BCL9L BFSP2 BIN1 BLVRB BMF BMP1 BMP3 BRSK1 BTBD19 BTG2 C11orf21 C16orf86 C19orf38 C1RL C3 C3orf18 C5 C7orf78 CABP1 CACNA1A CACNB3 CADM2 CALCOCO1 CALCOCO2 CAPG CAPN1 CAPN5 CAPS CAPS2 CARD11 CASP4 CASP6 CBARP CBFA2T3 CBLB CBX7 CC2D2A CCDC102A CCDC136 CCDC148 CCDC194 CCDC69 CCDC85C CCDC9B CCNG2 CCS CD101 CD109 CD276 CD52 CD7 CD83 CDC25B CDH23 CDH26 CDK18 CDK19 CDKL1 CDKN1A CDKN2C CDKN2D CDYL2 CEP170B CEP70 CERCAM CERS4 CES3 CFAP20DC CFAP61 CFAP70 CHN2 CHODL CIB2 CILP2 CKB CLBA1 CLIP2 CLMN CLSTN3 CLTCL1 CNN2 CNNM4 CNTNAP2 COL18A1 COL7A1 COL9A2 CPEB4 CPNE2 CPNE5 CPT2 CRAT CREBRF CRYBB1 CRYL1 CSRNP1 CTDSP2 CTNNA1 CTNNBIP1 CTSK CTSZ CTTNBP2NL CUEDC1 CUL7 CXCR3 CYB5D2 CYP2B6 CYTH4 DAAM2 DACT3 DAGLA DAPK2 DBNDD1 DCDC1 DDIT4 DDO DDX60 DEDD DENND2B DENND5A DENND6B DEPTOR DGKA DGKQ DHRS1 DHRS12 DHX58 DISP2 DLG2 DLG4 DMGDH DMTN DNAH1 DNAJB2 DNAJB5 DNAJC18 DNAJC22 DNAJC5B DNM1 DNMBP DNMT3A DNMT3B DOCK6 DOK4 DOK7 DOP1B DSCAM DSCAML1 DTX3L DUSP2 DUSP5 DZIP3 EFEMP2 EFHC1 EFNA1 EGR1 EHD1 ELF4 ELMO2 ENDOV ENO3 EPB41L1 EPHX1 EPSTI1 ERBB2 ESAM ETV3L ETV7 EVI5 EVI5L EXOC3L1 EXOC6B F11R FADS2 FADS3 FAM168A FAM171A2 FAM8A1 FAT2 FBLN2 FBN1 FBXL17 FBXO16 FCHSD1 FCRL1 FCRL5 FGD3 FGR FHDC1 FIG4 FLT1 FMNL3 FN1 FNDC5 FOXO3 FOXO4 FRAT1 FRS3 FSD1 FUCA1 FURIN GAB2 GAL3ST1 GBA3 GBP2 GBP3 GDPD5 GGACT GGT7 GIPC1 GIPR GKAP1 GLI1 GLI2 GMIP GOLGA2 GOLGB1 GPC2 GPD1 GPR155 GPR162 GPR173 GPR61 GRAMD1C GRAP GREB1 GRIK5 GSDMA GSDMB GSTO2 H2AC11 H2AC6 H2BC11 H2BC12 H2BC21 H3C10 H3C8 H4C16 H6PD HCFC2 HCN2 HDAC5 HELZ2 HERC3 HERC6 HGSNAT HIP1 HIPK2 HMGCL HMOX1 HPCAL1 HS1BP3 HS3ST1 HSD17B11 HSD17B14 HSPA2 HSPG2 IFI44 IFI44L IFI6 IFIT5 IFT27 IFT43 IFT70A IL10RB IL11RA IL16 IL2RB IL7R ILK INKA1 INPP1 INPP4B INSIG1 IQGAP3 IQSEC1 IQSEC2 IRAK2 ISG15 ISYNA1 ITGA10 ITGA7 ITGAD ITGAM ITGB5 ITM2C JUP KANK2 KAT2B KCND1 KCNH3 KCNIP3 KCNN3 KCP KCTD11 KDM4B KDM5B KIAA0319L KIAA0513 KIAA1549 KIAA1614 KIAA1671 KIF13B KIF1B KLC4 KLF8 KLHDC9 KLHL13 KLHL29 KLHL3 KLHL6 KLK1 KLK3 KRCC1 KREMEN1 LAMA2 LAMB3 LASP1 LATS2 LCP2 LDB3 LDHD LGALS1 LHPP LIMK1 LIN7B LINGO1 LLGL2 LMF1 LPAR3 LRP1 LRP10 LRRC46 LRRK2 LTA4H LTBP4 LY9 LY96 LZTS3 MAB21L3 MAGED2 MAN2B2 MAP1A MAP3K6 MAPK10 MAPKAPK2 MARCHF2 MARK4 MAST3 MCF2L MCF2L2 MDGA1 ME1 MED12 MEGF8 MEI1 MERTK MFGE8 MFSD11 MINDY1 MKNK2 MLF1 MNDA MOB1B MOSPD3 MOV10 MPP2 MPZ MR1 MROH8 MSRB2 MST1 MTA3 MTM1 MTMR11 MUC13 MVP MX1 MXD3 MXD4 MYBPC2 MYBPH MYCBPAP MYCL MYO18A MYO1G MYO5C MYORG MYRF N4BP3 NATD1 NCF4 NCKAP5L NCOA1 NECAB3 NECTIN2 NFAM1 NFATC4 NHSL3 NIBAN3 NKAIN2 NKG7 NLGN3 NLRP4 NLRX1 NMRK1 NOL4L NOTCH3 NPW NR4A3 NRCAM NRSN2 NRXN2 NUCB2 NUDT17 OAS1 ODAD3 OLAH OPTN OSBPL7 OSCP1 OSR2 OSTF1 P4HA1 PACSIN1 PARP12 PARP14 PARP8 PARP9 PCBP4 PCDH1 PCDH17 PCSK4 PDGFRB PDK2 PDLIM2 PDLIM7 PDZD7 PEG10 PELI3 PEX39 PGGHG PHC1 PHETA1 PHF21B PHLDB1 PHLDB3 PHTF1 PHYH PIAS3 PIK3AP1 PIK3C2B PIK3CG PIK3R3 PINK1 PITPNM1 PJA1 PLAAT4 PLAC1 PLCB2 PLCD1 PLCD3 PLCH1 PLEC PLEKHB1 PLEKHG2 PLEKHG5 PLIN3 PLPPR2 PLTP PLXNA3 PLXNB3 PMM1 PNPLA8 PODNL1 POF1B POU2F2 PPARA PPFIA3 PPIP5K1 PPM1F PPM1N PPP1R13L PPP1R3B PPP1R3F PPP2R5B PRDM5 PRF1 PRKACA PRKCB PROCR PRSS27 PSD PSTPIP1 PTGIR PTGS1 PTK7 PTMS PTPN12 PTPN22 PTPRB PTPRE PTPRU PXN RAB11FIP1 RAB11FIP4 RAB13 RAB2B RAB5B RAB8B RALB RALGPS1 RAP1GAP RARG RASSF4 RASSF6 RBM43 RBMS2 REEP6 RET RGS3 RGS9 RHEX RHOC RIGI RILPL1 RIMS3 RIPOR2 RNASEL RNF146 RNF170 RNF215 ROGDI RRAS RRBP1 RSPH1 RSPH14 RTN2 RTP4 RUBCN RWDD2A SALL2 SASH1 SAT1 SBK1 SCAMP5 SCNN1D SCRN3 SDC3 SDCBP SDSL SEC24D SECISBP2L SELENOM SEMA3A SEMA3G SEMA4A SEMA4B SENP7 SERAC1 SERPINB9 SERPINE1 SERPINE3 SERPINH1 SERPINI1 SERTAD3 SEZ6L2 SFXN3 SH2D6 SH3BP1 SH3TC1 SHISA4 SHKBP1 SIDT2 SIGIRR SIT1 SLC16A13 SLC25A20 SLC27A1 SLC37A2 SLC41A1 SLC41A2 SLC44A2 SLC46A3 SLC48A1 SLC49A4 SLC5A12 SLC66A1 SLC66A3 SLC6A16 SLC9A9 SLFN5 SLITRK5 SMIM14 SMPD1 SNPH SNTA1 SNX21 SNX24 SNX33 SOS2 SP140L SPACA9 SPATA20 SPATA31H1 SPATA7 SPIB SPIN3 SPIRE2 SPOCK2 SPPL2A SPTBN5 SREBF1 SRGAP3 SRMS ST3GAL5 STAP1 STARD5 STAT1 STAT2 STING1 STRADB STX7 STXBP5L SULT1A1 SULT1C2 SVBP SWT1 SYNPO TANGO2 TBC1D10A TBC1D19 TBC1D2 TCAF1 TCEAL3 TDRD7 TECPR2 TENM1 TEP1 TEX14 TGFBR3L THRA TIE1 TIGD4 TJP3 TMCC2 TMEM106B TMEM120A TMEM154 TMEM217 TMEM229B TMEM234 TMEM37 TMEM53 TMEM63C TMEM8B TMOD2 TMT1A TNFRSF1A TNFSF10 TNK2 TNKS2 TNRC6B TOM1 TOM1L2 TOR4A TP53BP2 TPMT TPST1 TPST2 TRANK1 TRAPPC5 TREML2 TRIM17 TRIM62 TRIM72 TRIOBP TRPC1 TSPAN31 TSPOAP1 TSSK3 TTC21A TTC39B TTYH3 TUBA1A TUBB4A TXNIP U2AF1 UBA7 UBTD1 UNC13D UPK2 USB1 USP35 USP40 UTS2R VAMP5 VIL1 VWA5A VWA5B2 WBP1L WDR31 WDR88 WDTC1 WHRN WNK4 WNT10A WNT10B WNT6 XAF1 XRN1 YPEL1 YPEL5 ZBP1 ZC3H6 ZER1 ZFP36 ZFYVE1 ZMIZ1 ZMYM1 ZMYND12 ZNF280D ZNF358 ZNF580 ZNF862 ZSCAN31 ZSWIM4 ZSWIM8

Column: JCP-240-0-s003.xlsx-UP_FC_1_5_RPMI_iTat_dox_vs_RPM-gene_name
Genes (809): AAK1 ABCA1 ABCA7 ABCD1 ABHD2 ABHD8 ABTB1 ACCS ACO1 ACP2 ACSF2 ACSS2 ACTB ADA2 ADAM9 ADCY6 ADGRE5 ADPRHL1 AFDN AGBL2 AGO4 AGPAT2 AGPAT4 AGRN AHDC1 AJM1 AKAP13 ALDH1L1 ALDH6A1 ALPK1 ALPK3 AMPD3 ANKRD13A ANKRD24 ANKRD31 ANKRD50 ANPEP ANTXR2 ANXA9 AP3B2 APH1B APOBEC3F APOBR APOL3 APOL6 ARFGAP3 ARHGAP9 ARHGEF11 ARHGEF37 ARHGEF40 ARL11 ARL8A ARMH1 ARRDC1 ARSA ASIC1 ASTL ATG2A ATL1 ATM ATOSB ATP2A3 ATP8B3 B3GNT4 B4GALNT1 BAIAP2L2 BAZ2B BCAN BCL7C BCL9L BFSP2 BIN1 BLVRB BMF BMP1 BMP3 BRSK1 BTBD19 BTG2 C11orf21 C16orf86 C19orf38 C1RL C3 C3orf18 C5 CABP1 CACFD1 CACNA1A CACNB3 CADM2 CALCOCO1 CALCOCO2 CAPG CAPN1 CAPN5 CAPS CAPS2 CARD11 CASP4 CASP6 CBARP CBFA2T3 CBLB CBX7 CC2D2A CCDC102A CCDC136 CCDC148 CCDC69 CCDC85C CCDC92 CCDC9B CCL3L3 CCNG2 CCS CD101 CD109 CD276 CD52 CD7 CD83 CDC25B CDH23 CDH26 CDK18 CDK19 CDKL1 CDKN1A CDKN2C CDKN2D CDYL2 CEP170B CEP70 CERCAM CERS4 CES3 CFAP20DC CFAP61 CFAP70 CHN2 CHODL CHRNB1 CIB2 CILP2 CKB CLBA1 CLIP2 CLMN CLSTN3 CLTCL1 CNN2 CNNM4 CNTNAP2 COL18A1 COL7A1 COL9A2 CPEB4 CPNE2 CPNE5 CPT2 CRAT CREBRF CRYBB1 CRYL1 CSRNP1 CTDSP2 CTNNA1 CTNNBIP1 CTSK CTSZ CTTNBP2NL CUEDC1 CUL7 CXCR3 CYB5D2 CYP2B6 CYTH4 DAAM2 DACT3 DAGLA DAPK2 DBNDD1 DCDC1 DDIT4 DDO DDX60 DEDD DENND2B DENND5A DENND6B DEPTOR DGKA DGKQ DHRS1 DHRS12 DHX58 DISP2 DLG2 DLG4 DMGDH DMTN DNAH1 DNAJB2 DNAJB5 DNAJC18 DNAJC22 DNAJC5B DNM1 DNMBP DNMT3A DNMT3B DOCK6 DOK4 DOK7 DOP1B DSCAM DSCAML1 DTX3L DUSP2 DUSP5 DZIP3 EFEMP2 EFHC1 EFNA1 EGR1 EHD1 ELF4 ELMO2 ENDOV ENO3 EPB41L1 EPHX1 EPSTI1 ERBB2 ESAM ETV3L ETV7 EVI5 EVI5L EXOC3L1 EXOC6B F11R FADS2 FADS3 FAM168A FAM171A2 FAM8A1 FAT2 FBLN2 FBN1 FBXL17 FBXO16 FCHSD1 FCRL1 FCRL5 FGD3 FGR FHDC1 FIG4 FLT1 FMNL3 FN1 FNDC5 FOXO3 FOXO4 FOXO6 FRAT1 FRS3 FSD1 FUCA1 FURIN GAB2 GAL3ST1 GBA3 GBP2 GBP3 GDPD5 GGACT GGT7 GIPC1 GIPR GKAP1 GLI1 GLI2 GMIP GOLGA2 GOLGB1 GPC2 GPD1 GPR155 GPR162 GPR173 GPR61 GRAMD1C GRAP GREB1 GRIK5 GSDMA GSDMB GSTO2 GSTT1 H2AC11 H2AC6 H2BC11 H2BC12 H2BC21 H3C10 H3C8 H4C16 H6PD HCFC2 HCN2 HDAC5 HELZ2 HERC3 HERC6 HGSNAT HIP1 HIPK2 HMGCL HMOX1 HPCAL1 HS1BP3 HS3ST1 HSD17B11 HSD17B14 HSPA2 HSPG2 IFI44 IFI44L IFI6 IFIT5 IFT27 IFT43 IFT70A IL10RB IL11RA IL16 IL2RB IL7R ILK INKA1 INPP1 INPP4B INSIG1 IQGAP3 IQSEC1 IQSEC2 IRAK2 IRF7 ISG15 ISYNA1 ITGA10 ITGA7 ITGAD ITGAM ITGB5 ITM2C JUP KANK2 KAT2B KCND1 KCNH3 KCNIP3 KCNN3 KCP KCTD11 KDM4B KDM5B KIAA0319L KIAA0513 KIAA1549 KIAA1614 KIAA1671 KIF13B KIF1B KLC4 KLF8 KLHDC9 KLHL13 KLHL29 KLHL3 KLHL6 KLK1 KLK3 KRCC1 KREMEN1 LAMA2 LAMB3 LASP1 LATS2 LCP2 LDB3 LDHD LGALS1 LHPP LIMK1 LIN7B LINGO1 LLGL2 LMF1 LMNTD2 LPAR3 LRP1 LRP10 LRRC46 LRRC56 LRRK2 LTA4H LTBP4 LY9 LY96 LZTS3 MAB21L3 MAGED2 MAN2B2 MAP1A MAP3K6 MAPK10 MAPKAPK2 MARCHF2 MARK4 MAST3 MCF2L MCF2L2 MDGA1 ME1 MED12 MEGF8 MEI1 MERTK MFGE8 MFSD11 MINDY1 MKNK2 MLF1 MNDA MOB1B MOSPD3 MOV10 MPP2 MPZ MR1 MROH8 MSRB2 MST1 MTA3 MTM1 MTMR11 MUC13 MVP MX1 MXD3 MXD4 MYBPC2 MYBPH MYCBPAP MYCL MYO18A MYO1G MYO5C MYORG MYRF N4BP3 NATD1 NCF4 NCKAP5L NCOA1 NECAB3 NECTIN2 NFAM1 NFATC4 NHSL3 NIBAN3 NKAIN2 NKG7 NLGN2 NLGN3 NLRP4 NLRX1 NMRK1 NOL4L NOTCH3 NPW NR4A3 NRCAM NRSN2 NRXN2 NUCB2 NUDT17 OAS1 ODAD3 OLAH OPTN OSBPL7 OSCP1 OSR2 OSTF1 P4HA1 PACSIN1 PARP12 PARP14 PARP8 PARP9 PCBP4 PCDH1 PCDH17 PCSK4 PDGFRB PDK2 PDLIM2 PDLIM7 PDZD7 PEG10 PELI3 PEX39 PGGHG PHC1 PHETA1 PHF21B PHLDB1 PHLDB3 PHTF1 PHYH PIAS3 PIK3AP1 PIK3C2B PIK3CG PIK3R3 PINK1 PITPNM1 PJA1 PLAAT4 PLAC1 PLCB2 PLCD1 PLCD3 PLCH1 PLEC PLEKHB1 PLEKHG2 PLEKHG5 PLIN3 PLPPR2 PLTP PLXNA3 PLXNB3 PMM1 PNPLA8 PODNL1 POF1B POU2F2 PPARA PPFIA3 PPIP5K1 PPM1F PPM1N PPP1R13L PPP1R3B PPP1R3F PPP2R5B PRDM5 PRF1 PRKACA PRKCB PROCR PRSS27 PSD PSTPIP1 PTGIR PTGS1 PTK7 PTMS PTPN12 PTPN22 PTPRB PTPRE PTPRU PXN RAB11FIP1 RAB11FIP4 RAB13 RAB2B RAB5B RAB8B RABGEF1 RALB RALGPS1 RAP1GAP RARG RASSF4 RASSF6 RBM43 RBMS2 REEP6 RET RGS3 RGS9 RHEX RHOC RIGI RILPL1 RIMS3 RIPOR2 RNASEL RNF146 RNF170 RNF215 ROGDI RRAS RRBP1 RSPH1 RSPH14 RTN2 RTP4 RUBCN RWDD2A SALL2 SASH1 SAT1 SBK1 SCAMP5 SCNN1D SCRN3 SDC3 SDCBP SDSL SEC24D SECISBP2L SELENOM SEMA3A SEMA3G SEMA4A SEMA4B SENP7 SERAC1 SERPINB9 SERPINE1 SERPINE3 SERPINH1 SERPINI1 SERTAD3 SEZ6L2 SFXN3 SH2D6 SH3BP1 SH3TC1 SHISA4 SHKBP1 SIDT2 SIGIRR SIT1 SLC12A7 SLC16A13 SLC25A20 SLC27A1 SLC2A6 SLC37A2 SLC41A1 SLC41A2 SLC44A2 SLC46A3 SLC48A1 SLC49A4 SLC5A12 SLC66A1 SLC66A3 SLC6A16 SLC9A9 SLFN5 SLITRK5 SMIM14 SMPD1 SNPH SNTA1 SNX21 SNX24 SNX33 SOS2 SP140L SPACA9 SPATA20 SPATA31H1 SPATA7 SPIB SPIN3 SPIRE2 SPOCK2 SPPL2A SPTBN5 SREBF1 SRGAP3 SRMS ST3GAL5 STAP1 STARD5 STAT1 STAT2 STING1 STRADB STX7 STXBP5L SULT1A1 SULT1C2 SVBP SWT1 SYNGAP1 SYNPO TANGO2 TBC1D10A TBC1D19 TBC1D2 TCAF1 TCEAL3 TDRD7 TECPR2 TENM1 TEP1 TEX14 TGFBR3L THRA TIE1 TIGD4 TJP3 TMCC2 TMEM106B TMEM120A TMEM154 TMEM217 TMEM229B TMEM234 TMEM37 TMEM53 TMEM63C TMEM8B TMOD2 TMT1A TNFRSF1A TNFSF10 TNK2 TNKS2 TNRC6B TOM1 TOM1L2 TOR4A TP53BP2 TPMT TPST1 TPST2 TRANK1 TRAPPC5 TREML2 TRIM17 TRIM62 TRIM72 TRIOBP TRPC1 TSPAN31 TSPOAP1 TSSK3 TTC21A TTC39B TTYH3 TUBA1A TUBB4A TXNIP U2AF1 UBA7 UBTD1 UNC13D UPK2 USB1 USP35 USP40 UTS2R VAMP5 VIL1 VWA5A VWA5B2 WBP1L WDR31 WDR88 WDTC1 WHRN WNK4 WNT10A WNT10B WNT6 XAF1 XRN1 YPEL1 YPEL5 ZBP1 ZC3H6 ZER1 ZFP36 ZFYVE1 ZMIZ1 ZMYM1 ZMYND12 ZNF117 ZNF280D ZNF358 ZNF580 ZNF862 ZSCAN31 ZSWIM4 ZSWIM8

Column: JCP-240-0-s003.xlsx-DOWN_FC_1_5_RPMI_iTat_dox_vs_R-ensID
Genes (400): ABCB9 ABCE1 ABCF2 ACKR3 ACTL8 ADAT2 ADSS2 AEN AFG2B AIRIM AKAP1 ALG1 ALG3 ALKBH2 ANKLE1 ANKRD16 ANKRD30A AP3M2 APEX1 ASB9 ATAD3A ATAD3B ATP1B1 ATXN1 BAG1 BCS1L BHLHE22 BOP1 BRIX1 BUD23 BYSL C8orf33 CAD CALHM2 CAV1 CCDC137 CCDC138 CCDC78 CCND2 CCR8 CD320 CD58 CDC25A CEBPZ CHCHD4 CIITA CISD1 CLEC2D CLPTM1L CLUH CMSS1 COA7 COL5A1 CPED1 CPNE7 CR1 CROCC CTU2 CUTC CYP27B1 DDN DDX10 DDX18 DDX19A DDX21 DDX31 DDX39A DDX51 DDX55 DDX56 DHCR7 DHODH DHX34 DHX37 DIPK1B DKC1 DNAAF2 DNAJC2 DPH2 DRAM1 DUSP10 DUSP11 EBNA1BP2 ECE2 EDN1 EEF2KMT EI24 EIF1AX EIF3B EIF5A ELAC2 ELL2 ENTR1 EOMES ERLIN1 ESF1 EXOSC2 EXOSC4 F5 FABP5 FAM135B FAM216A FANCF FARSA FARSB FASTKD2 FASTKD4 FGFR1 FJX1 FOXG1 FOXP2 FRMD6 FTSJ1 FTSJ3 GADD45GIP1 GAR1 GCSAM GEMIN4 GEMIN5 GEMIN6 GINS1 GNA15 GNL3 GPATCH4 GRPEL1 GRWD1 GTPBP3 GTPBP4 H2BC13 H3-3A HAGHL HEATR1 HEY1 HK2 HLA-DQA1 HLA-DQB1 HLA-DRB1 HNRNPDL HPDL HSPD1 IFRD2 IGLL5 IMP3 IMP4 INTS10 IPO4 IRF2BP2 KRI1 LAS1L LDHA LHB LIAS LRIG3 LYAR MACIR MAFK MAT2A MCAT METTL1 METTL8 MFNG MMACHC MPHOSPH10 MRM3 MRPL15 MRPL36 MRPL4 MRPL46 MRPL55 MRPS2 MRPS23 MRPS26 MRPS30 MRPS34 MRTO4 MSL3 MTHFD1L MTPAP MUC19 MYB MYBBP1A MYC NAF1 NAT10 NDC1 NDRG4 NDUFAF4 NFE2L3 NGDN NIFK NLE1 NLN NME1 NOB1 NOC3L NOC4L NOCT NOL6 NOL8 NOLC1 NOP14 NOP2 NOP56 NOP58 NPM1 NPM3 NR1D1 NR2C2AP NRROS NTMT1 NTRK2 NUCLEOLIN NUFIP1 OTUD6B PABPC4 PAK1IP1 PDCD11 PDCD2L PDE4B PDSS1 PES1 PFAS PGP PHF5A PINX1 PITHD1 PKMYT1 PMAIP1 PNPT1 POLE2 POLE3 POLG2 POLR1B POLR1C POLR1E POLR1G POLR3G POLR3H POLR3K POP7 PPIF PPRC1 PRDX4 PRELID3A PRKAR1B PRMT3 PRMT5 PROZ PRR22 PSMG1 PSMG4 PTPN13 PTRH2 PUM3 PUS1 PUS7 PUSL1 PWP2 PYCR1 QPCTL QTRT2 RABEPK RABGGTB RAC3 RAD18 RCC1 RCL1 RGS1 RGS16 RHEBL1 RITA1 RNF126 RPF2 RPIA RPL17 RPL21 RPL26 RPL7L1 RPS10 RPS26 RPUSD1 RPUSD2 RPUSD4 RRP1 RRP12 RRP15 RRP1B RRP9 RRS1 RSAD1 RSL1D1 RUVBL1 SACS SERPINB2 SETD6 SFXN4 SGK1 SIGMAR1 SLC10A2 SLC17A9 SLC19A1 SLC1A5 SLC25A19 SLC29A1 SLC38A5 SLC3A2 SLC5A6 SLC7A5 SLCO4A1 SLIRP SLX9 SNAPC4 SNAPC5 SPNS2 SQLE SRM SRRD SRSF7 STC2 SUPV3L1 TAF1D TAF6L TBL3 TCAF2 TCOF1 TERT TEX19 TFAP4 TFEC TFRC THAP4 THUMPD2 TIMM13 TIMM21 TIMM44 TIMM8A TIMM9 TIPIN TLCD1 TMEM177 TMEM201 TMEM97 TNFAIP3 TNFRSF13B TNFRSF19 TNFRSF8 TNIP3 TOMM20 TOMM40 TRIB1 TRIM71 TRIP13 TRMT1 TRMT10C TRMT61A TRMU TSEN2 TSFM TSR1 TTC27 TTLL12 TUBB2A TWNK TXLNG UBAP1L UBE2G2 UBIAD1 UNC13C UNG UQCC4 URB2 USP36 UTP15 UTP18 UTP20 UTP25 UTP4 UTP6 VCAN WDR12 WDR3 WDR36 WDR4 WDR43 WDR46 WDR74 WDR75 WDR77 XPO5 XRCC2 YDJC YRDC ZBTB38 ZMYND19 ZNF121 ZNF202 ZNF22 ZNF232 ZNF485 ZNG1A

Column: JCP-240-0-s003.xlsx-DOWN_FC_1_5_RPMI_iTat_dox_vs_R-gene_name
Genes (408): ABCB9 ABCE1 ABCF2 ACKR3 ACTL8 ADAT2 ADSS2 AEN AFG2B AIRIM AKAP1 ALG1 ALG3 ALKBH2 ANKLE1 ANKRD16 ANKRD30A AP3M2 APEX1 ASB9 ATAD3A ATAD3B ATP1B1 ATXN1 BAG1 BCS1L BHLHE22 BOP1 BRIX1 BUD23 BYSL C8orf33 CAD CALHM2 CAV1 CCDC137 CCDC138 CCDC78 CCND2 CCR8 CD320 CD58 CDC25A CEBPZ CHCHD10 CHCHD4 CIITA CISD1 CLEC2D CLPTM1L CLUH CMSS1 COA7 COL5A1 CPED1 CPNE7 CR1 CROCC CTU2 CUTC CYP27B1 DDN DDX10 DDX18 DDX19A DDX21 DDX31 DDX39A DDX51 DDX55 DDX56 DHCR7 DHODH DHX34 DHX37 DIPK1B DKC1 DNAAF2 DNAJA3 DNAJC2 DPH2 DRAM1 DUSP10 DUSP11 EBNA1BP2 ECE2 EDN1 EEF2KMT EI24 EIF1AX EIF3B EIF5A ELAC2 ELL2 ENTR1 EOMES ERLIN1 ESF1 EXOSC2 EXOSC4 F5 FABP5 FAM135B FAM216A FANCF FARSA FARSB FASTKD2 FASTKD4 FGFR1 FJX1 FOXG1 FOXP2 FRMD6 FTSJ1 FTSJ3 GADD45GIP1 GAR1 GCSAM GEMIN4 GEMIN5 GEMIN6 GINS1 GNA15 GNL3 GPATCH4 GRPEL1 GRWD1 GTF2H2C_2 GTPBP3 GTPBP4 H2BC13 H3-3A HAGHL HEATR1 HEY1 HK2 HLA-DQA1 HLA-DQB1 HLA-DRB1 HNRNPDL HPDL HSPD1 IFRD2 IGLL5 IMP3 IMP4 INTS10 IPO4 IRF2BP2 KRI1 LAS1L LDHA LHB LIAS LRIG3 LYAR MACIR MAFK MAT2A MCAT METTL1 METTL8 MFNG MMACHC MPHOSPH10 MRM1 MRM3 MRPL15 MRPL36 MRPL4 MRPL46 MRPL55 MRPS2 MRPS23 MRPS26 MRPS30 MRPS34 MRTO4 MSL3 MTHFD1L MTPAP MUC19 MYB MYBBP1A MYC NAF1 NAT10 NDC1 NDRG4 NDUFAF4 NFE2L3 NGDN NIFK NLE1 NLN NME1 NOB1 NOC3L NOC4L NOCT NOL6 NOL8 NOLC1 NOP14 NOP2 NOP56 NOP58 NPM1 NPM3 NR1D1 NR2C2AP NRROS NTMT1 NTRK2 NUCLEOLIN NUFIP1 OTUD6B PABPC4 PAK1IP1 PDCD11 PDCD2L PDE4B PDSS1 PES1 PFAS PGP PHF5A PINX1 PITHD1 PKMYT1 PMAIP1 PNPT1 POLE2 POLE3 POLG2 POLR1B POLR1C POLR1E POLR1G POLR3E POLR3G POLR3H POLR3K POP7 PPIF PPRC1 PRDX4 PRELID3A PRKAR1B PRMT3 PRMT5 PROZ PRPF31 PRR22 PSMG1 PSMG4 PTPN13 PTRH2 PUM3 PUS1 PUS7 PUSL1 PWP2 PYCR1 QPCTL QTRT2 RABEPK RABGGTB RAC3 RAD18 RCC1 RCL1 RGS1 RGS16 RHEBL1 RITA1 RNF126 RPF2 RPIA RPL17 RPL21 RPL26 RPL7L1 RPS10 RPS26 RPUSD1 RPUSD2 RPUSD4 RRP1 RRP12 RRP15 RRP1B RRP9 RRS1 RSAD1 RSL1D1 RUVBL1 SACS SERPINB2 SETD6 SFXN4 SGK1 SIGMAR1 SLC10A2 SLC17A9 SLC19A1 SLC1A5 SLC25A19 SLC29A1 SLC38A5 SLC3A2 SLC5A6 SLC7A5 SLCO4A1 SLIRP SLX9 SNAPC4 SNAPC5 SPNS2 SQLE SRM SRRD SRSF7 STC2 SUPV3L1 SURF2 SURF6 TAF1D TAF6L TBL3 TCAF2 TCOF1 TERT TEX19 TFAP4 TFEC TFRC THAP4 THUMPD2 TIMM13 TIMM21 TIMM44 TIMM8A TIMM9 TIPIN TLCD1 TMEM177 TMEM201 TMEM97 TNFAIP3 TNFRSF13B TNFRSF19 TNFRSF8 TNIP3 TOMM20 TOMM40 TRIB1 TRIM71 TRIP13 TRMT1 TRMT10C TRMT61A TRMU TSEN2 TSFM TSR1 TTC27 TTLL12 TUBB2A TWNK TXLNG UBAP1L UBE2G2 UBIAD1 UNC13C UNG UQCC4 URB2 USP36 UTP15 UTP18 UTP20 UTP25 UTP4 UTP6 VCAN WDR12 WDR3 WDR36 WDR4 WDR43 WDR46 WDR74 WDR75 WDR77 XPO5 XRCC2 YDJC YRDC ZBTB38 ZMYND19 ZNF121 ZNF202 ZNF22 ZNF232 ZNF485 ZNG1A

Column: JCP-240-0-s003.xlsx-UP_FC_1_5_RPMI_Tat_vs_RPMI_iTat-ensID
Genes (826): ABCA5 ABCA6 ABCA8 ABCB9 ABCF2 ADAMTS3 ADARB1 ADAT2 ADGRV1 ADISSP ADSS2 AEN AFG2B AFMID AIRIM AKAP1 AKR1C1 ALDH5A1 ALG1 ALG3 ALKBH2 ALKBH3 ALYREF ANAPC5 ANKLE1 ANKRD30A ANKRD37 ANKS3 AP3M2 APEX1 ARID5A ARL4A ARMC6 ARPP21 ARRB1 ASB9 ASCL1 ASRGL1 ASS1 ATAD3A ATAD3B ATAD5 ATF4 ATL3 ATXN1 AXDND1 B4GALT2 B9D1 BAG1 BCCIP BCS1L BLM BLVRA BNC2 BOP1 BRIX1 BTG1 BUD23 BYSL BZW2 C12orf43 C18orf21 C1QL4 C1orf174 C1orf21 C8orf33 C9orf78 CAB39L CACNB2 CAD CALHM2 CALM2 CAMKK2 CASP3 CAV1 CBLN2 CBX3 CCDC112 CCDC124 CCDC137 CCDC138 CCDC51 CCDC59 CCDC66 CCDC73 CCDC74A CCDC77 CCDC78 CCND2 CCR4 CCR7 CCT2 CD163L1 CD320 CD58 CD80 CDC123 CDC14B CDC25A CDC42BPB CDCA7 CDK4 CDT1 CEBPB CEBPZ CENPK CENPV CERKL CFAP210 CHAC1 CHCHD4 CHEK1 CHN2 CHPT1 CIITA CISD1 CLEC2D CLNS1A CLPTM1L CLUH CLVS1 CMSS1 CNBP COA7 COL5A1 COLGALT1 COPRS COQ3 COQ8A COX16 CPED1 CPNE7 CPVL CR1 CRLS1 CSTF2 CTPS1 CTU1 CTU2 CTXN1 CUTC CXCR4 CYP27B1 DAB1 DCAF4 DCAF8L1 DCT DCUN1D5 DDN DDX10 DDX18 DDX19A DDX21 DDX31 DDX46 DDX51 DDX54 DDX55 DDX56 DENND1B DEXI DGKI DHODH DHRS2 DHX34 DHX37 DKC1 DLAT DNAAF2 DNAJC12 DNAJC19 DNAJC2 DNPEP DNTTIP2 DPCD DPH1 DPH2 DPH5 DPP7 DPY19L4 DRAM1 DUS1L DUSP11 DUT EBNA1BP2 EBPL ECE2 EDNRA EEF1A1 EEF2KMT EIF2B1 EIF3B EIF3M EIF4B ELAC2 ELL2 ENPP2 ENTR1 EOMES ERBB4 ERGIC2 ESF1 EXO1 EXOSC2 EXOSC4 EXOSC6 EXOSC7 EXOSC8 EXOSC9 FABP5 FADS3 FAHD2B FAM216A FAM241A FAM9B FAR2 FARP1 FARSB FASTKD2 FBN2 FBRSL1 FBXL7 FCRLB FGFR1 FJX1 FKBP10 FLVCR2 FOXG1 FOXP2 FRMD6 FRY FTL FTSJ1 FTSJ3 FUBP1 FUCA2 FYN GABRA3 GABRB3 GAD1 GADD45B GALNTL6 GAR1 GAS6 GATC GEMIN2 GEMIN4 GEMIN5 GEMIN6 GFOD1 GINS3 GNA15 GNL3 GOLGA8A GPATCH4 GPLD1 GPN3 GPRC5A GRAP2 GRID1 GRIN1 GRPEL1 GRWD1 GSTP1 GTPBP3 GTPBP4 HAGHL HBD HDAC9 HEATR1 HK2 HLA-DQA1 HLA-DQB1 HMGCS1 HNRNPDL HOMER1 HPDL HSP90B1 HSPA8 HSPD1 HTR2C HYAL4 IARS1 IFRD1 IFRD2 IGSF10 IGSF3 IL13RA2 IL6 IMP3 IMP4 IMPDH1 INAFM2 ING5 INSM1 INTS10 INTS13 IPO4 IPO5 IRF2BP2 IRF4 ISL2 ITFG2 ITM2A ITM2C JAK1 KANSL2 KARS1 KCNH5 KCNJ14 KCNK2 KIF9 LDB2 LDHB LEF1 LETM1 LETMD1 LGALS3 LGALS8 LHFPL3 LHFPL6 LIAS LIN28B LLPH LOC102724594 LRIG3 LRPPRC LSM6 LTV1 LYAR LYRM4 LZTFL1 MACIR MAFK MAGEA10 MAGOHB MALSU1 MAP3K8 MAPKAPK5 MARCKSL1 MARCOL MAT2A MCAT MCM6 MCM7 MCRIP2 MDN1 METAP2 METRN METTL1 METTL16 METTL2B METTL8 MFNG MFSD2B MFSD6L MGST1 MIPEP MIX23 MLST8 MMP7 MNDA MPHOSPH10 MPHOSPH6 MRFAP1L2 MRM1 MRM2 MRM3 MRPL1 MRPL15 MRPL20 MRPL21 MRPL32 MRPL36 MRPL46 MRPL51 MRPL55 MRPS2 MRPS23 MRPS26 MRPS31 MRPS34 MRPS35 MRPS7 MRRF MRTO4 MSTO1 MT1E MT2A MTFR2 MTHFD1L MTIF2 MTLN MTPAP MTUS1 MUC19 MX1 MYB MYBBP1A MYC MYG1 NAA25 NAF1 NAT10 NCBP2AS2 NDC1 NDST4 NDUFAF2 NDUFAF4 NDUFAF6 NDUFAF8 NEBL NELFA NETO1 NFATC1 NFKBIA NFKBIZ NGDN NHP2 NIFK NKAIN3 NLE1 NLGN1 NLN NLRP11 NLRP4 NMBR NME1 NOAZFP NOB1 NOC2L NOC3L NOC4L NOCT NOD2 NOL10 NOL11 NOL6 NOL8 NOL9 NOLC1 NOM1 NOP14 NOP2 NOP56 NOP58 NOPCHAP1 NPM1 NPM3 NR1D1 NR1D2 NR2C2AP NR2F2 NRXN1 NSMCE4A NTHL1 NUCLEOLIN NUFIP1 NUP107 NUP160 NUP35 NXF3 NXT1 OCA2 ODC1 ORC5 OTOGL OTUD6B PABPC4 PAK1IP1 PALD1 PARPBP PAX9 PBX1 PCID2 PCNA PCNT PDCD11 PDCD2 PDCD2L PDCD5 PDE10A PDE3A PDE4B PDIA2 PDK1 PDSS1 PES1 PEX5 PFAS PGAM5 PGP PHB2 PHF5A PIK3C2G PIK3C3 PIK3R5 PIM1 PITHD1 PKIB PKMYT1 PLEKHA5 PLS3 PMAIP1 PMPCA PMS1 PNPLA3 PNPT1 POLD2 POLE2 POLE3 POLG2 POLR1B POLR1C POLR1E POLR1G POLR2H POLR2I POLR3G POLR3H POLR3K POP7 POU3F1 PPA1 PPID PPIF PPRC1 PRDX4 PRELID3A PRIM1 PRKAR1B PRMT3 PRMT5 PRNP PROZ PRPF38B PRPS2 PRR22 PSAT1 PSME2 PSMG1 PSMG3 PSMG4 PTCD2 PTMA PTPN13 PTRH2 PUM3 PUS1 PUS7 PUSL1 PWP1 PWP2 PXMP4 PYCR1 PYROXD2 QTGAL RABEPK RABGGTB RAC3 RAD1 RAD18 RAN RANBP1 RASAL2 RBM19 RBM28 RCC1 RCL1 RFC3 RGS1 RGS16 RHEBL1 RIMBP2 RIMS2 RIOX2 RITA1 RLIG1 RNF157 RNPS1 ROBO1 ROR1 RPA2 RPF2 RPH3A RPIA RPL14 RPL17 RPL18A RPL21 RPL26 RPL41 RPL6 RPL7L1 RPL9 RPS10 RPS26 RPS28 RPUSD1 RPUSD2 RPUSD4 RRP1 RRP12 RRP15 RRP1B RRP8 RRP9 RRS1 RSAD1 RSL1D1 RSL24D1 RUMY4 RUNDC3B RUVBL1 RUVBL2 SACS SAMSN1 SCO1 SDAD1 SDK2 SEH1L SEMA3E SERBP1 SERPINE2 SET SETD6 SF3B5 SFXN4 SGCZ SGK1 SH3BGRL2 SIX1 SLAMF1 SLC16A9 SLC19A1 SLC1A5 SLC25A15 SLC25A19 SLC25A21 SLC25A22 SLC25A37 SLC25A4 SLC27A5 SLC29A1 SLC38A5 SLC3A2 SLC5A6 SLC6A9 SLC7A5 SLCO4A1 SLCO5A1 SLFN12L SLX9 SNAPC1 SNAPC4 SNAPC5 SNRPF SNU13 SNX25 SPIC SPIN3 SPNS2 SQLE SRM SRRD SRSF7 SSBP4 ST3GAL6 STC2 STK39 SUMO3 SUPV3L1 SYBU TAF1A TAF1D TBC1D8 TBL3 TCAF2 TCEAL9 TCHP TCOF1 TCTN2 TEDC2 TENM1 TENT5C TERT TEX19 TFAM TFAP4 TFB2M TFCP2 TFEC TFRC THAP4 THUMPD2 TIMCC TIMM10 TIMM13 TIMM21 TIMM23B TIMM44 TIMM50 TIMM8A TIMM9 TIPIN TLCD1 TMEM145 TMEM147 TMEM177 TMEM178B TMEM201 TMEM209 TMEM74 TMPRSS9 TNFRSF13B TNFRSF19 TNFRSF8 TNIK TNIP3 TNN TOMM20 TOMM22 TOMM40 TPRKB TRAP1 TRHDE TRIB1 TRIP13 TRMT1 TRMT10C TRMT11 TRMT2A TRMT6 TRMT61A TRMU TSEN2 TSFM TSPAN7 TSR1 TTC27 TTLL11 TTLL12 TUBB2A TUBE1 TUFM TVP23A TWNK TXLNG TYRO3 UBE2G2 UBIAD1 UBL4A UCK2 ULK2 UMPS UNC13C UNC13D UNG UQCC3 UQCC4 UQCC6 URB1 URB2 USP36 USP6NL UST UTP15 UTP18 UTP20 UTP25 UTP4 UTP6 VAV3 VIM WDR12 WDR3 WDR36 WDR4 WDR43 WDR5 WDR74 WDR75 WDR77 WDR90 WFS1 WNT5A WWOX XPO5 XRCC2 YARS2 YBEY YBX3 YDJC YEATS4 YRDC ZC3H15 ZC3H8 ZFAT ZFP36L2 ZMYND19 ZNF114 ZNF121 ZNF14 ZNF140 ZNF142 ZNF202 ZNF22 ZNF253 ZNF26 ZNF264 ZNF302 ZNF354A ZNF367 ZNF462 ZNF485 ZNF521 ZNF529 ZNF530 ZNF569 ZNF616 ZNF680 ZNF706 ZNF84 ZNF850 ZNG1A ZNHIT6
